Paper: PMC4216974
Gene lists read by software from the paper's tables and supplementary files (Rummagene). Names were converted to human gene symbols, whatever the organism studied; row order is not kept.

Column: v1.xml-Table_1-Markers
Genes (5): ABCG2, KRT4, KRT7, MUC5AC, PCNA
